Paper: PMC4121369
Gene lists read by software from the paper's tables and supplementary files (Rummagene). Names were converted to human gene symbols, whatever the organism studied; row order is not kept.

Column: epi-9-587.nxml--Gene
Caption: Numerous genes were found to be differentially expressed (DE) in the **4**  Table 4. 47,XXY-associated differentially expressed genes in the cerebellumP valueTNFRSF18FAM76APCNXL2EPCAMKCNH7LOC401052ARPP21CAMPANKRD17SH3TC2RASGEF1CRNF39PRRC2AC6orf132C6orf176LOC441208C7orf52CNTFRGPSM1ENTPD2IL15RAIGF2CALCATMEM223SLC22A6CNIH2SMARCC2LOC220115OLFM4SPSB3TNRC6AFAM64ARPL19RBFOX3FN3KMGC70870NFICOLFM2NACC1RAB3APOU2F2UBE2V1KIAA1647SERPIND1RRP7ALOC389834CHIC1L1CAMRPS4Y1NLGN4YAL833666
Genes (43): ANKRD17 ARPP21 C6orf132 CALCA CAMP CHIC1 CNIH2 CNTFR ENTPD2 EPCAM FAM76A FN3K GPSM1 IGF2 IL15RA KCNH7 L1CAM NACC1 NAT16 NFIC NLGN4Y OLFM2 OLFM4 PCNX2 PIMREG POU2F2 PRRC2A RAB3A RASGEF1C RBFOX3 RNF39 RPL19 RPS4Y1 RRP7A SERPIND1 SH3TC2 SLC22A6 SMARCC2 SPSB3 TMEM223 TNFRSF18 TNRC6A UBE2V1
